Gene lists read by software from the paper's tables and supplementary files (Rummagene). Names were converted to human gene symbols, whatever the organism studied; row order is not kept.

Genes (10): SRSF6 MATR3 BIN1 ZRANB2 BUD13 XRN2 IWS1 NDRG1 AHNAK MYO9B
Column: v1.xml-Table_1-Gene_name

Paper: PMC2892005
